Gene lists read by software from the paper's tables and supplementary files (Rummagene). Names were converted to human gene symbols, whatever the organism studied; row order is not kept.

Genes (12): SDCBP, CRYBG1, CD82, RECK, ST14, MMP11, CADM1, DENND2B, IL24, ST13, KLF6, ST7
Column: toxics-08-00093.nxml--SITES
Caption: of PAEs measured in sediment samples collected from the U-Tapao canal is shown in **Table 2**  Concentrations of PAEs and organic matter OM in sediments from U-Tapao canal (ng/g dw)ST1ST2ST3ST4ST5ST6ST7ST8ST9ST10ST11ST12ST13ST14ST15ST16ST17MinimumMaximumMean ± SDFrequency of Detection

Paper: PMC7712367
